Paper: PMC12452484
Gene lists read by software from the paper's tables and supplementary files (Rummagene). Names were converted to human gene symbols, whatever the organism studied; row order is not kept.

Column: KVIR_16_2561828.nxml-Table_1-Name
Genes (19): ADAM22 CD300A CYB5D1 CYTH3 DCANP1 DLX4 FHL2 KIF18A KIRREL1 MERTK MSMO1 MSTN NTHL1 PGBD5 PITPNM2 PRF1 RGS4 RSPO1 SYNE4
